Paper: PMC3430854
Gene lists read by software from the paper's tables and supplementary files (Rummagene). Names were converted to human gene symbols, whatever the organism studied; row order is not kept.

Column: jcmm0013-3541.pdf-5-Gene_abbr
Genes (14): CSRP1, COL1A1, CRYAB, BGLAP, GREM1, MT1X, RABGAP1, TSEN15, CLU, OSR2, RUNX2, SRGN, POSTN, EPAS1

Column: jcmm0013-3541.pdf-7-Gene_abbr
Genes (8): SOX15, GFPT2, SQLE, DUSP6, WIF1, HMGCS1, MSMO1, PPL
